Gene lists read by software from the paper's tables and supplementary files (Rummagene). Names were converted to human gene symbols, whatever the organism studied; row order is not kept.

Genes (17): CD14 CD19 CD2 CD24 CD4 CD40 CD63 CD81 CD8A CD9 GP9 ITGA2B ITGB1 MFGE8 NT5E PECAM1 THY1
Column: Table_1.DOCX-0-Flow_Cytometry
Caption: EVs. All antibodies used in this study and their respective fluorochromes are specified in **Supplementary Table 1**  Click here for additional data file

Paper: PMC6819375
